Source: Rummagene, which extracts columns of genes from supplementary tables. Genes are given as human symbols even where the study used another organism, and not in the table's order.

Genes (11): CAPN2, CTSH, ERGIC1, ETS2, FOXN3, GNA15, NAV2, PITPNC1, PPP1CB, PSAP, SPTSSA
Column: MOL2-13-2616-s004.xlsx-Supplementary_table_3-Unnamed_5
Caption: al., 2018. Summaries of alignment reads and MACS2 peak calling are provided in Tables **S1**  Table S1 . Alignment summary. Table S2 . MACS2 peak calling summary. Table S3 . Genes associated with unique AR peaks in normal tissue. Table S4 . Genes associated with unique AR peaks in tumor tissue  Click here for additional data file

Genes (8): AGO1, CASS4, CLNK, HPSE2, KCNMA1, PTGER4, ROCK1, SEC23A
Column: MOL2-13-2616-s004.xlsx-Supplementary_table_4-Unnamed_5

Paper: PMC6887583
